Paper: PMC4113432
Source: Rummagene, which extracts columns of genes from supplementary tables. Genes are given as human symbols even where the study used another organism, and not in the table's order.

Column: pone.0103486.s004.docx-0-neonate_ID
Caption: 5 of life. They were weighed and euthanized before being assayed for selenium. See **Table S3**  Supporting data for Figure 6 . (DOCX)  Click here for additional data file
Genes (5): EXOSC10 EXOSC2 EXOSC6 EXOSC8 EXOSC9

Column: pone.0103486.s002.docx-0-neonate_ID
Caption: for selenium. The values in this figure were calculated from the raw data in **Table S1**  Supporting data for Table 1 and Figure 2 . (DOCX)  Click here for additional data file
Genes (4): EXOSC10 EXOSC2 EXOSC8 EXOSC9
